Paper: PMC12024214
Source: Rummagene, which extracts columns of genes from supplementary tables. Genes are given as human symbols even where the study used another organism, and not in the table's order.

Column: antibiotics-14-00348.nxml-Table_2-Cluster
Genes (5): BCL10 CLC CLYBL DCLK3 SELPLG
